Paper: PMC10539570
Gene lists read by software from the paper's tables and supplementary files (Rummagene). Names were converted to human gene symbols, whatever the organism studied; row order is not kept.

Column: jcav14p2895.nxml--Related_Gene
Caption: Table **3**  Related genes analysis of PRDX1 in gastrointestinal cancersEPHX1GSTM3AKR1C1MICAL1SH3KBP1CLMNPSMB2EBNA1BP2HSPB11SHC2GLTSCR2EEF2EIF2B3PSMA5COL18A1SERPINA5TMPRSS6
Genes (17): MICAL1 SERPINA5 EEF2 IFT25 COL18A1 SHC2 GSTM3 SH3KBP1 TMPRSS6 PSMB2 NOP53 CLMN EIF2B3 AKR1C1 EPHX1 PSMA5 EBNA1BP2
